Paper: PMC13753672 (part 59 of 61)
Source: Rummagene, which extracts columns of genes from supplementary tables. Genes are given as human symbols even where the study used another organism, and not in the table's order.

Column: PTR-40-6154-s001.xlsx-Sheet1-Unnamed_203
Genes (529): NUSAP1, YBX1, KIF20B, PAPOLB, ZWILCH, CSF2, LARS1, LCN2, H4C11, PCLAF, NASP, PFKL, SORBS2, ACTA1, TMSB4X, PPARGC1A, YY2, AP1S3, YARS1, ATF4, LONP1, TUBB6, ARID5A, NUF2, S100A3, CBLN3, DCHS2, GDA, CYCS, FLT1, NOP56, CDCA2, SH2D6, ECM1, TM7SF2, IER2, ERG28, DIAPH3, MCM2, RIN1, H3C10, NXPH4, GAPDH, FANCA, TMT1B, PRC1, RANGAP1, ALG3, GEN1, ADGRE5, GPR35, ID2, AQP1, GMNN, TAFA5, SNAI2, ADAMTSL4, BAIAP2L1, SLC1A5, HOXC13, KIF15, GGT6, NCAPH, FIGNL1, AURKA, SFPQ, PFN1, ORM2, RRM2, HIGD1A, TRIB3, CENPN, ARHGAP20, CDKN3, TPX2, PRELID2, SGF29, CXCL17, TTK, SELENOH, AIMP2, MTHFD2, ANKRD37, SPARCL1, NAV2, HSPD1, GREM2, TYMS, DEPP1, ADAMTS1, TUBA1B, CCDC88A, PGK1, DHFR, ABI3BP, NSDHL, PMVK, NOP58, ERO1A, NAALADL1, UQCRQ, ASNS, APLN, FZD4, LDHA, ACSL3, TPM4, EXO1, BNIP3, ANXA8, ATP2A3, CYP4B1, ACSL5, ARHGAP11A, TUBB3, NR1D1, MT-ATP8, SH3TC2, CEP55, HSPA9, UBASH3B, MCM7, CCN1, MXD3, MT-ND1, CD53, SLC25A5, CYB5R1, RBM20, PSPH, FDPS, CIP2A, AACS, ENO2, RASL11A, NPAS4, LAMB3, CHEK1, PRR22, NRM, BDKRB1, HSD17B7, FGF21, PCDHA5, TMEM45A, BARD1, TNFRSF12A, SMC4, KLK10, ALDH18A1, FASN, KIF22, E2F8, NTRK3, MCAM, SLC7A11, CARS1, GPT2, SLC1A3, LGALS2, PALM3, TACC3, KIRREL3, TMEM184A, KRT13, GPATCH4, ALDH1L2, TROAP, SIAH2, UNG, AARS1, TAS1R2, KIF21B, KIF4A, CENPF, DHCR24, SLC4A8, CDC45, RGS11, TUBA1A, MIS18BP1, SLC7A5, TIMP1, IL33R, LXN, DACH2, EGLN1, CTH, RELT, RCCD1, DUT, THSD7A, KIF14, REXO2, ALDOC, PBK, CD74, KNTC1, SERPINE2, STBD1, LRP2BP, MCM3, ISM1, CDC6, CDC20, IL18RAP, KRT19, WT1, HK2, HIRIP3, SHMT2, TMEM97, SOAT2, S100A11, DRAM1, ID3, EIF5A, MAN2A1, DDX39A, ORC1, SPP1, HP, ANLN, RASGRP3, FAM162A, ESCO2, NCAPG, KRT16, ABCA4, MVK, BLM, SIGMAR1, MID1, TUBB2B, IGF2, SYNGR4, MELK, CTPS1, POLE2, FDFT1, H2BC4, CDCA8, STK40, RANBP1, NLRP2, GRIA1, CLSPN, TAGLN2, PDE1C, JUNB, RAN, SNRPF, DUSP6, DUSP8, ASF1B, ANKRD1, H1-3, RND1, PADI2, SORCS1, NPR3, ARHGAP33, HELLS, DENND2D, PHGDH, E2F2, MYC, ODC1, FMN1, PDSS1, SLC25A25, DEPDC1, LSM4, GJA1, MT-ND2, STMN1, PIF1, MARK1, SLCO2A1, SC5D, UHRF1, PAQR3, KRT83, FARSB, NOG, FHL1, SERPINE1, CATSPERD, WFDC12, ITIH2, SH3RF2, CENPI, NR4A1, ESPL1, VAX2, P2RX3, SHISA4, ID1, PDK1, PIMREG, BCL11B, RAB39B, KIF20A, H2BC8, CERS3, ACAT2, LSS, LCTL, MCM10, TLR1, RMI2, SERPING1, DSCC1, TLCD3A, ACP7, ANKLE1, CCNE2, SHCBP1, PARM1, BCAT1, HMGB2, LMNB2, FABP5, FBXO5, NEIL3, TMEM238, CXCL10, PDE1A, CIART, DLGAP2, KLK14, KIF23, THPO, NPPB, TRIP13, CENPM, LRRC8B, PAPPA2, KRT80, TAGLN, NME1, LIPG, SLC16A3, ETV4, H2BC6, NDC80, AQP5, CHAC1, MKI67, FOXM1, REEP6, ATF5, DDX21, DCK, GINS1, PSCA, MCM5, TMEM154, UBE2C, ADAT3, ORM1, ELOVL6, LCP1, EME1, TRPV2, SRM, TRDMT1, TK1, ANGPTL6, BUB1, TRAF1, ACSS2, CYP51A1, PAX8, OLR1, PGAM1, EIF2S2, TPI1, EPRS1, DRP2, GOT1, FXYD3, SKA1, PSAT1, NCALD, ARHGAP19, FXYD5, CENPE, MSRA, LIG1, GJB4, LRRC75B, DNAAF3, POLE, PKM, FOSL1, IDI1, NIBAN1, PMF1, ACTG2, FANCB, RASSF4, CCN2, RTN4RL2, ANKRD55, NKAIN1, OSTN, KRT15, ENO1, COL28A1, LRR1, CDSN, CREB5, DUSP9, MIF, SELENOW, EGR3, AUNIP, CLDN19, BRIP1, RAD51AP1, RCC1, PRKG2, CLN3, MTHFD1L, CCNA2, HMGN5, IL1RN, MLF1, DUSP5, PKNOX2, RBL1, RRP12, SMAD9, ARF4, CCDC74A, PLEKHA4, LY6D, H2AX, CDCA3, TUBB4B, UTP14C, RAPGEF5, NR2F6, HMGB3, TMEM171, LRP8, P4HA2, MVD, PCOLCE2, FST, INHBA, CHST3, MAD2L1, COX6A2, PCNA, IRF5, CENPK, PYCR1, AQP3, DLK1, EGR2, DHRS9, MAFF, ALDOA, H2BC9, FYB1, GJB5, BDKRB2, STARD4, SUV39H2, CYP11B1, KIF11, SLPI, RBM14, AHR, CDCA5, EGLN3, H2AC19, STC1, GLI1, MYBL2, GYS1, PDE8A, CNTD1, GALE, EGR1, DPF1, PLK1, ETV5, H2AC6, TNC, KNL1, PSD4, HOMER1, FOS, EIF4EBP1, GDAP1L1, ECT2, TUBA1C, PRR11, IQGAP3, PKMYT1, PRND, NFE2L1, DDAH1, HMMR, KPNA2, TIMP3, AURKB, CYB561, FADS3, MSMO1, DDIT3, THBS1, SPIB, SLC7A1, EPHA4, SOCS2, TARS1, BIRC5, PRSS22, PRSS27, EHF, FNDC1, IARS1, IL6, SMC2, CDHR1

Column: PTR-40-6154-s001.xlsx-Sheet1-Unnamed_206
Genes (1611): MAP3K10, TMBIM1, MED27, MYLK2, SLC12A9, RAB1B, ATG101, NPHS1, EPPK1, DPP7, SLC2A1, TRAPPC5, CARD19, TNS4, LRRC14B, MAFA, CHMP1A, FDX2, FOLR1, RRAD, IL4R, ACADVL, PTTG1IP, UBE2O, AGRP, SF3A2, LRWD1, PRDX6, DOK1, RMND5B, SLC11A2, RPS20, MYRFL, BST2, QSOX1, SLC6A7, PDE4D, PGM1, MOCOS, HSPA8, ATG4B, ATIC, ULK1, POR, TMEM202, RRP9, SLC43A2, AKT1, PARP10, ABCB6, RPS6KL1, ATP5F1D, TSPAN7, PSMA7, UBB, CRYAB, SLC46A1, NDUFS2, POP5, AHNAK2, ZXDC, SIDT2, SMG8, ESD, ZNF394, PTGIS, CPT2, SAP30L, PTGES, PTPRN, TALDO1, SDHB, INPP5D, ADGRA1, LRRC41, ITGB5, GSTM1, RAB37, IER5, STRA6, RPL18A, KANSL2, RPL35A, ALG1, PCDH1, PARS2, ACKR2, CAMK2A, PLOD3, HYOU1, TMEM132A, RAB5IF, TBKBP1, CFAP300, ARHGAP44, P2RY2, MRPL10, MUL1, GPAT4, DUSP28, PLEKHO1, TATDN2, CTSZ, RNPEP, VPS51, AGAP3, NRXN2, TREML4, ZNF219, UVRAG, TGFB1, MPI, HMGXB3, GCH1, DEDD2, LGR6, ITGB2, SLC39A4, SORCS2, PSAP, GRINA, JAKMIP3, MMP14, MTFP1, KLC2, RXRB, PADI2, APBA3, CRAT, STARD5, CYB5A, FAM221B, HYAL3, KHK, PSMB5, FOXD2, CHD7, NPDC1, UNC119, LMCD1, CHST11, RPL19, MTIF3, GPRIN2, CAT, SCAMP3, ACOX1, SIRAL1, EEF1G, NDUFAF6, ENDOG, TGM2, BBLN, HEXA, LPIN3, VPS35L, CCDC22, CDC37, TFPT, LTBR, SOD1, TWNK, CHCHD2, CORO1B, ABI3, SH3BP2, RPL27, INTS5, SLC48A1, LVRN, TNS1, NPC1, INSYN1, BCL10, LZTS2, ACTR1A, PARVB, TSPO, S100G, RAB31, HOMER3, SLC8B1, SCAP, GSTM3, EIF3G, NME6, UROD, ATP6AP1, PPP1CC, TCN2, MRM3, USH1G, TBC1D10A, AEBP1, CTSK, NIPAL3, FMNL3, PIGX, AOPEP, GDPD1, ISLR2, USP5, ACADS, HS1BP3, MTTP, TINAGL1, LRFN3, MKNK2, PPFIBP2, CLN8, FAM53B, PLCD3, RPS21, HAGH, IL18RAP, SORD, NDUFV1, CREBL2, RPLP2, PLCB2, BRI3, GLMP, H6PD, NDUFA9, PIK3R2, ABCF2, SUMF2, CCDC32, ST6GALNAC6, TMEM214, RPS10, ITPRIP, PELO, MFSD1, RHOD, LRP10, DNAJB12, ECH1, NEURL2, PDCD2, RITA1, RENBP, SLC16A13, ALAS1, EI24, VPS26C, KLF11, KIFC3, LYSET, FUCA1, NUBP2, GBA1, EIF2B4, NQO1, RND2, HMG20B, PRR13, ATG9A, LAMC2, FGD3, CLN6, SLC31A1, NEDD4L, UBC, FRMD8, CTSD, MEGF8, SLX9, ADPRS, SH3TC1, TLCD2, RPS16, CYP26B1, MCAT, HMGCL, TIMM50, PPT2, PIGQ, ABHD17A, IRF2BP1, ORM2, GTPBP1, MFAP3L, STOM, DYRK1B, TMEM147, RPS27, MICU1, SLC27A4, VPS18, ABLIM2, ACOD1, SLC9D1, CNPY3, NKAIN1, RACK1, TSKU, HPS6, SLC66A2, PIK3R5, NDUFA6, HGS, EEF1B2, MARCHF9, CLBA1, TMEM203, HEXB, MRM2, TMEM256, PDGFB, QRSL1, GPRC5A, NUCB1, UBXN6, ROM1, FOXD1, VPS33A, CDK2AP2, KCNAB2, POLR1A, XYLT2, CUEDC2, RPL27A, HSPB8, DUSP1, SLC6A9, IRAK2, MORN1, ACSBG1, MRGPRD, IL27RA, TMEM38A, CXCL16, ZDHHC18, NDUFB9, RAP1GAP2, BDKRB2, EVA1C, PIP5K1A, MRPL2, FLVCR1, TOB2, HTRA1, RIOX1, TIGD5, RPS13, SPSB3, RPL37A, CNDP2, TMEM86A, FAM180A, SLC1A4, IL1A, CHMP7, A4GALT, GABARAPL1, CILK1, ALDH9A1, PSEN2, ALOXE3, NID1, MRPL12, ARHGAP22, SGPL1, TCN1, MSANTD3, AAR2, RPLP1, DNMT3L, ST6GAL1, ABCC2, TMEM150A, EPHX2, SLC25A44, TIMP4, ZC3H3, ALG2, USB1, TNFRSF21, FLYWCH1, TMEM177, TMEM160, CARD14, SREBF1, NAGPA, MOCS1, ORAI1, ZNF496, DNPEP, OGG1, CHPF, DHX34, NFKBIB, WDR81, NEO1, AP5S1, ATP6V0A4, DTX2, ZXDA, TRMT1, GGA2, EOLA1, PRSS16, RPL14, MPV17L2, RAB43, ALDH3A1, IMMP2L, FAM174C, NCBP1, CTSA, HACD3, GSTO1, EXOSC4, CCDC194, C2CD2L, TNFRSF1B, GPR108, B3GALT4, FMC1, ACAP3, DNAJB13, GLA, HIGD2A, PRKD2, NIM1K, WDR45, DUSP18, PHB1, GPN2, AARSD1, STEAP3, ATP1A3, INPPL1, PRPSAP1, PCYOX1, URM1, ENPP2, NHERF2, ZFPM1, PIP4K2C, RAB11FIP5, WDTC1, SLC25A33, ABHD8, GABARAPL2, CCT7, PGPEP1, ADAMTSL5, UQCRFS1, CCDC120, ITGA7, VNN1, FBXO44, TRIP6, TEAD2, KCNN1, MYDGF, WWOX, SLC66A1, ITGA10, LIPA, CCRL2, MFSD12, MGST1, THAP7, COMTD1, DYRK3, AP1B1, STX8, GPX4, NECTIN1, PDK2, INKA1, HRAS, PLBD2, UNC119B, SLC2A8, PHETA1, PRKAR1B, SLC20A2, FARS2, TYRO3, MAF1, RPL41, PPP1R12B, GALR2, BAG6, ADAMTS7, MED17, LRP11, NGF, DNAJB1, ASGR1, ABHD4, AIP, ANO10, MTA2, RPAP1, NHP2, ATP6V0B, GIT1, RPL13A, RPS11, PDSS2, STARD3, LIPE, MAOA, EHMT2, CTSB, OSER1, NECTIN2, POU6F1, DEPDC7, ANKRD33B, WRAP73, SWSAP1, TCIM, SYN2, M1AP, CHRNB1, TRIM29, CRY1, HSDL1, UQCRC1, CTNNB1, TMT1B, LYPLA2, CTDP1, MRPL3, NYX, ATG14, SEMA4D, DDIT4, IGFBP6, RNF183, AMIGO1, UBTD1, USP39, FNIP2, RPS15, NAT14, CLPTM1, USE1, PINK1, CTSW, TWF2, GUCD1, PHLDA3, PLET1, ADPRH, ACO2, PTGDS, TUBA4A, CPT1A, RPL28, PGLS, MED28, KIF3C, PAQR7, TCIRG1, MRPS6, RHOV, DNASE2, PPCS, OSBPL5, TOR2A, EPHX1, PHF13, UTP23, APRT, LMF1, SF3B3, SPHK2, FEM1A, FBXL15, BAD, RRAGC, RBPMS, TSPAN4, SAMD10, CTU1, HK1, MGAT4B, OTUB1, TSPAN11, CAPN1, LRRN4CL, KCTD13, JUND, DNTTIP1, BORCS5, GADD45GIP1, SPR, FAM234A, SSTR5, SHTN1, GABARAP, GFER, ENDOU, VPS72, PEBP1, EIPR1, PRR7, TMEM98, TMEM231, SPNS1, PSCA, PPM1M, UBA1, NOS2, RUNDC3A, EIF3I, EEF1AKMT4, AMFR, RHOBTB2, HSPBP1, DOHH, TKT, SCAMP2, DTX4, PDCD2L, SHKBP1, MAPKAPK2, SIRT3, MEPCE, SLC25A20, NUDT15, TMEM229B, PDE2A, TNFAIP2, LRRC47, ASCC1, LZTS1, BAX, GRAP, TBCB, VAC14, COX4I1, LYPD6B, TMEM134, KCNK15, MRPL45, NXT1, SLC39A3, TXNL4A, CHPF2, LITAF, CYP1A1, RPAIN, ANGEL1, WASHC1, GNL1, GSTA1, VMA12, MICAL2, GLB1, UQCR10, CDS2, ANAPC7, RNF187, RNF166, SPG7, BOK, VCF1, SAC3D1, PCBP1, SEPHS2, IL2RB, SQSTM1, PHF1, POLR1C, COX7A2L, PLA2G4A, TMEM248, SIL1, ILRUN, CERS1, CCN5, PMM1, TXNIP, SLPI, BRAP, ATP8B3, SUOX, RUNDC1, VEGFB, WFDC3, OIT3, INTS11, DNAAF5, SYMPK, RNF115, TOLLIP, BDH2, CIAO3, FBXO2, UBAP1, GATAD2A, TSPAN5, MMP13, NUDT16L1, PEX16, THAP11, PI4KB, CPXM1, CIAO1, WFIKKN2, TFEB, COMMD9, AGT, FUCA2, GET3, TMEM120A, ST6GALNAC4, TBC1D2B, MFSD6, LAPTM4B, CDPF1, SLC26A6, LGALS8, MRPS34, PLD3, NXN, OGDH, DDX41, CFAP161, SF3B4, ZSWIM4, GRTP1, MMP11, TMEM9B, CLCA2, CD300LB, CYTH2, DDRGK1, DOCK9, ATP6V1B2, CCDC124, USP20, RAB34, DHX35, MBP, OXA1L, PHF7, PEF1, GNB5, WHAMM, CD93, CBR1, ERCC8, H2BC12, MGST2, BMP6, PARD6G, KRT17, PLIN3, TBC1D17, THAP4, MEP1A, ASIC1, NDUFA8, CLPP, RPSA, MRTO4, EMILIN1, SRXN1, VPS11, CTSL, PHF23, TMEM192, PIAS4, NCLN, NDUFA10, ERCC4, APEH, MROH1, MAP2K5, TEX264, SNX29, ATG2A, ABCF3, IL33R, HMGA1, TRAPPC9, NTF4, DPEP1, BLOC1S4, MPP1, GNPDA1, TAF6L, TPGS1, MAFF, ABR, DUSP9, RUSC1, SNX8, GALM, WRNIP1, MACROD1, ELFN1, CCDC85B, RBBP4, GSTO2, MVP, VSIR, RUSC2, CRYZ, SEC24D, THEM6, FOXO4, MRPL4, MGLL, ZFTRAF1, RPS6KA1, SYN1, METRNL, PSMC2, TRADD, GPS1, PDK4, SNAPC2, RBFA, TOR1A, TLNRD1, TPRN, SACK1H, IFI30, ATP9A, ADGRA3, MINDY1, HECTD3, NOP16, IER3, GLUL, FAU, ST3GAL3, MYCL, GCLM, DYM, IL34, FTH1, SCO2, RPS9, ETHE1, HSPA1B, UBE2G2, MEAK7, TBC1D20, JUP, LDAF1, NUDCD3, MYPOP, WDR89, ARHGAP24, MFGE8, PCDHGC3, GZMM, ATP8B4, PTGES2, POLRMT, MVB12A, SLC35B2, KRT8, ACP7, PIM3, SYNGR1, FANCE, ATP6V0C, OSGIN1, RGL3, SLC38A7, COX10, TMEM37, PDLIM2, KDM4B, ICMT, MCRS1, PRKCSH, SNX15, NOP2, SLC15A4, ACSF2, RAB20, ANKRD9, PFKL, BHLHE40, FLII, CTNS, ERGIC3, FKBP4, N4BP3, ENTPD5, MRPS18B, ATP6V1F, GM2A, PLPP2, DET1, BAG2, MRPL43, MOCS3, ARHGAP45, WDR74, MEF2B, RPL36, GPC1, EPDR1, ASB4, COX5A, TMTC4, MAP1LC3A, FBXO6, MLYCD, SMPD1, SAT1, TUT1, DHDDS, IL36G, FBXO21, SLC61A1, MANBA, MREG, SLC25A39, ZNHIT2, DHX32, MAP1LC3B, PDE1B, ARIH2, VAT1, BIN3, FGF21, SELENOO, BAIAP3, CYBRD1, FBXL6, BLVRB, PLEKHM1, TBCD, TMEM115, NOP53, RPS3, NEURL3, TRNP1, EIF3K, PSMD4, RPL29, DDB1, ASPSCR1, MRPS18A, TTLL12, PTRH1, GDPGP1, PIR, GNS, EEF1D, CYSTM1, BOLA1, GNMT, IL12RB1, GDNF, MRPL16, TIMM29, TDRP, TGM3, SCAND1, AIF1L, DRAP1, TYK2, EEF1A2, MLX, PACC1, TMEM14C, RTCB, ACOX2, ERO1B, VPS8, CSF1R, ABCC4, TYMP, PPARD, PMEL, ABHD14A, PROCR, SLC40A1, AQP8, PRICKLE4, SLC67A2, EHD1, RPL10A, PSMD3, RNASEK, CBR3, ITPRIPL2, XPC, TLE1, IMMP1L, RNF185, FLCN, CDCP1, CADM4, MMD, RPL10, PLPPR2, TMEM141, GBE1, GADL1, UCP2, CEBPB, RPL32, DDX28, RAP1GAP, SRPX2, MYD88, CNNM2, FOSL1, SLC35E4, INSL6, SEMA6C, CCT2, MRPL38, MOK, AARS2, DRG2, ACBD6, SLC35F6, CIB1, CCDC71, LEMD2, RASSF5, PSMB3, NEU1, PUS1, HDAC5, ACOT13, EPN2, RPS7, TECTA, AUP1, SEMA5A, SPSB2, BPGM, ABTB1, EPB41, RPLP0, TSEN34, TRIM45, CSRNP1, SARAF, ARFGAP2, PHC2, SPG21, PNKP, RGS3, CLDN15, ESRRA, SMYD3, ALDH2, LRRC20, ATG13, POMGNT2, VTCN1, RPS29, DBP, RPUSD3, RDM1, SNRPB, LTA4H, ACACB, BAG3, ATP6V1G1, EEF1A1, HAP1, GPATCH3, TAF1C, XDH, ELOF1, NR2F6, PHAF1, ZSWIM8, SIN3B, STX6, IL16, MRPS24, SLC35C1, EID2, GEMIN7, RCAN1, PTPN23, TMED1, OPN3, KLHL21, NOP9, OBSCN, CCL17, PSMB4, CHST15, MPEG1, GIPC2, PIP4P2, SLC1A2, TNFRSF9, BRF2, CLPTM1L, RPS5, HDAC6, LGMN, ATP6V1A, BAMBI, UAP1L1, HFE, URGCP, GCN1, BCKDHA, ADRM1, METTL13, ATG4D, TOMM20, LAMA3, PPP1R14B, NAA80, HSD17B4, SLC19A2, PRDX5, PSMD5, ERBB3, TTC39C, APH1A, PLEKHB2, PGD, NUDT8, VASH2, EIF6, GYG1, PARD6B, LRRC24, ZMYND10, FRAT2, PHOSPHO1, OAZ1, MAMDC2, SCD5, AIFM2, LOXL1, DUSP4, BOD1, MEX3D, RPN1, AQP5, SUDS3, TOM1, PIM1, RPL8, CIAPIN1, PITPNC1, RPS14, ANGPTL2, MARCHF10, NME3, NWD1, ZMIZ2, TBCEL, ZFAND2A, PITHD1, BAP1, RETREG2, TULP3, DMTN, PRUNE1, MRPL34, HGH1, SLC11A1, IKBKG, FOXF2, C1QTNF5, MMP2, INF2, RPL15, RAMP3, PLIN4, GSTP1, BMF, ARL11, LIN37, ME1, SIRT2, GSTA5, LGALS3, OGDHL, ITGA3, H2AZ1, MCRIP2, ZC3H10, NR1D1, HVCN1, ARHGEF10L, ITPA, SAYSD1, DCAF12, SLC17A5, GDPD5, PNPO, CMTR2, POLR2E, KLC4, DHX38, SLC5A6, GOT2, LARS2, NPLOC4, SCARB1, ATP13A2, TSPAN10, UBA52, TOMM40L, HYAL1, UBAC2, MMP10, SMIM12, GALC, CAPG, PLA2G6, RPS19, RNF40, RPL38, GAA, RPS6KA4, ATF3, UFC1, SLC29A3, FGFR1, SDCBP2, TESK1, CNPPD1, OLFM1, HSPH1, KLHL30, PSMD2, ADORA2B, FURIN, PDXK, FAM53A, GTF2H4, RIT1, CLTA, TLR7, CCL8, TIMM13, TXNRD1, LOXL2, BAG1, FAM220A, ANGPT2, TYW1, ATP6V0D1, TMEM185B, TFE3, ADI1, RPL34, CD63, INO80B, IL17RC, NR1H2, DUSP2, ITGB1BP1, FAM13A, PLAUR, MAP2K2, TUBB4A, NHLRC3, CCDC51, GCHFR, DNAJA4, FCSK, VPS37B, TPRG1L, PES1, HEATR1, IGHMBP2, WTIP, PMEPA1, TNFSF9, PNPLA2, ACVRL1, SPHK1, MRGPRE, TMCO4, KRT76, FIZ1, AQP3, PCYT1A, LAYN, HSD3B7, ACY1, ZDHHC14, CSRNP2, HSPB2, TMEM38B, CSTB, GSN, HGSNAT, HSPA1A, BAALC, RPL18, EDF1, DDX54, RAB3IP, CCDC106, LRRC8D, HEBP1, GFUS, SLC16A10, SEC14L1, DMAC2, TUFM, PANX1, MSMP, ALAD, MIEN1, GRWD1, DHTKD1, MTMR14, GSTA4, FNDC10, BRI3BP, EGLN2, EIF3D, MARK4, RNASEH2C, REX1BD, ECSIT, RPS18, RELA, RPL9, DHRS3, CST3, EDEM2, YIPF3, EMILIN2, BID, IBA57, EPS8L2, SLCO4A1, TBL3, SDC1, MAD2L2, RPL12, PITPNM1, SLC6A8, FCGRT, SLC49A4, CDC34, H2AC18, VWF, ACSL1, CD151, GRN, KEAP1, CREG1, SMARCB1, SLC39A11, ALDOA, PTCD1, DMRTA2, UQCRH, POLR1B, EEPD1, PLEKHM2, UPP1, RDH13, ATP8A2, TBC1D2, LARP6, DIPK1B, ACADL, PEPD, GPANK1, MRGPRF, SNTA1, YIPF1, IP6K1, TMBIM4, SBK1, ZMAT5, PLK3, PRDX1, EFNA1, GORASP1, UPK3BL1, TMEM179, PGAM2, CEBPA, AKT1S1, PSMD8, ABHD12, SH2B2, CALCOCO1, SDHAF1, RNH1, PLEKHO2, SQOR, GDE1, CCDC86, CHCHD10, GPR146, SGTA, TBC1D13, ZSCAN2, SMOX, TMEM158, HMOX1, GALNT15, GRHL2, GALNT9, ENTPD2, MFSD11, GNA11, UFSP1, CACNB3, KAT14, ATP5MC3, SERGEF, ZC2HC1C, EIF3F, TCF23, PSMD13, MYL6B, BAHD1, TREM2, WNT9A, SLC20A1, RALB, LAMP1, PKN1, UQCC2, HSCB, MON1A, SLC22A23, NIP7, VGF, EEIG1, WBP2, EIF1B, SMCR8, C1QBP, CD300A, COG4, EEF2, DUSP3, EDC3, NDUFB8, RPL39, KIF1C, HMGCS2, COMMD2, NOL6, NR2C2AP, PDCD7, PSMB6, PLIN2, ADSS1, PRTG, LRRC14, CIPC, PWP2, TTYH2, CASTOR2, BDKRB1, ANKRD66, PCID2, ZC3HC1, CS, ORAI2, PLXDC1, SLC25A19, AGPAT3, SLC10A3, NIBAN2, TAX1BP3, COASY, ABCC1, EIF2B5, RPL13, NUBPL, BCAS3, MARCKSL1, JOSD1, NAGLU, FAIM2, CD68, RABAC1, GSR, TRIM62, FAM20C, UNC93B1, MIF, RAVER1, ITPKC, RBM42, PSMB10, C1QTNF1, DGKZ, HOXB4, TRIM47, SLC25A25, UBL7, NINJ1, USP3, TESMIN, MRPL11, ITGB7, CSK, ZFP64, IP6K3, FTL, ACP3, GLS2, RBM15B, HYAL2, MRPL14, XPNPEP1, RBM38, YJEFN3, SGSM3, COPRS, HPDL, BLOC1S3, NAPA, CLCN7, TMEM43, NTN5, AMPD3, GCLC, LCMT2, EBI3, GPR137B, GSTA3, ANGPTL4, MTFR1L, TRMO, CREB3, CALR3, TRAPPC2L, GSTA2, TNFRSF1A, TCP11L2, SERPINE1, CYB561D2, ITM2C, CMKLR1, PTGIR, B3GNT4, SDHC, WDR7, LRFN4, CDIPT, ATP6V1H, EVPL, TEX2, FAM89B, OAZ2, ADA, SLC39A6, RBM19, MMP15, PSMC4, DBN1, CDKN2A, NPC2, NDUFS7, TMEM140, ALKBH2, ETS2, NTMT1, FGFBP1, UNC45A, LMAN2, PSMB8, PKP3, SLC35H1, HTRA3, AP2A1, TBC1D22A, MAP2K3, PWWP2B, ACAA2, THOP1, ZBTB17, NUDT22, THSD4, ANGPT4, F8A1, MAP3K11, RPL3, ALS2, ARHGEF18, IMP3, INPP5A, PSME1, IMPDH2, BIN1, IFITM10, SPEF1, SLC38A12, TRIM63, PITPNM2, LAMTOR4, FBXO36, HMCN2, TIMM10, ZKSCAN5, SLC22A5

Column: PTR-40-6154-s001.xlsx-Sheet1-Unnamed_208
Genes (985): STOM, SLC25A10, RPS3, CCDC22, ALKBH7, GMPR, SLC35B2, RBM15B, PGD, TMEM219, DGCR6, RPL29, SMIM40, WWOX, GSN, TGFB1I1, PLXDC1, PIK3IP1, PTCH2, CEBPB, MAN2B2, NDRG1, F8A1, IFT140, MACROD1, MTSS1, ERCC1, SYTL1, IL16, MRPL2, TKFC, TAF6L, RBFA, SIRT2, GATD1, RPL32, EVC, ABHD4, MCAT, WASHC1, NPC2, CYGB, HIC1, RAB43, GPHA2, ABCA9, GIPC2, JUND, MXRA7, RNASEK, TST, KISS1R, MYMX, PPM1M, NIPAL3, PDZD4, RTL1, SCRN2, SH3BGRL3, CAPN11, FHOD3, MPND, TNNI2, PMM1, COL3A1, RPS14, DAND5, FBXL15, EIF3I, METRN, COQ9, ITGB5, TYW1, TBC1D7, FKBP8, NME3, PPIB, LRRC46, COX4I1, PAFAH1B3, AP3B2, NUDT8, ADAT2, TPGS1, FAM13A, ACAD10, CTSH, NCAPH2, DOHH, ACTN3, TUBB, GAL3ST2, YJEFN3, PDLIM2, MAP2K2, NAGLU, RPS11, RDM1, SARM1, WNT6, EMILIN1, THAP4, KCNAB2, CTSZ, ACOT1, CEBPA, LMCD1, PGAP3, CAPNS1, MTARC2, RP9, SIVA1, RPS7, NFKBIL1, NR1H3, FAM180A, C1QTNF12, MUL1, FAM234A, ZSCAN2, GSTT1, DYM, MGLL, LRRC41, ALDH3B1, DDX49, NDUFB7, CBR3, EEF1G, DTX4, SNX21, RBM42, RPL10, NME4, P4HB, PPP1R13B, MTCH1, PGLS, PQBP1, SERPINF1, KLHL36, NAGA, CSK, KRT8, BCAS3, ECHS1, FBXW8, AP2S1, SEMA7A, PTGR1, TMEM37, CST3, GMDS, OSR2, MRPL54, RPS5, PRDX5, NDUFA9, COMMD9, ZBP1, NATD1, ANXA11, FOXL1, MANBA, TIGD5, COXFA4L2, HMGA1, RPL8, IFT27, H2AC25, FRAT2, LGALS3, SNTA1, KHK, APBB1, PEBP1, MAMSTR, THOP1, CACNB3, DPM3, APH1A, EIF2D, ABHD12, SMIM20, RCAN3, SLC27A4, ADPRH, SLC25A23, SSTR5, USE1, SEMA6C, SF3A2, UBL7, PRDX2, RUNDC3A, TNR, MRPL45, TSPAN32, ERGIC3, SLC25A39, VMAC, TTC36, UBB, NDUFS2, MMP9, CUEDC2, NHERF2, NBL1, HIGD2A, FMO5, MAPK3, RPL13A, EEF1AKMT4, PAQR8, HECTD3, DDB1, ACACB, DPT, PRCP, TBC1D22A, KYAT3, VAT1, MSLN, IER5L, GNAI2, CDC42EP4, NR2F6, RPL12, GPATCH3, DDRGK1, ASCC1, DAPK3, SOHLH2, AP5S1, GALNS, TBCC, ARHGEF19, AP1B1, IL4I1, MARCKSL1, NADK, SPN, SLC2A6, LTA4H, CTSW, POLR1C, MRGPRD, CAMK2A, ABI3, NUDT18, UAP1L1, TMEM158, NAPRT, MOCOS, FAM43A, NSMCE1, ZNF423, EPHB6, KCNK3, GYG1, FMOD, TENT5B, RPS20, CTNNBL1, TDRP, UNC119, DYNC2I2, LIPE, ENTPD2, HSP90AB1, PARD6B, MRGPRF, PCDHGA9, ATG2A, NYNRIN, IGFBP4, PLAAT3, ATP8B3, OSGEP, AVPI1, DUSP26, NDUFS8, ALAS1, CRLF1, SF3B5, SARDH, RAB3IL1, SMOC2, WDR81, EIF3F, RPS13, COQ8A, EPHX1, PNRC1, DCTN1, RPL36, MYPOP, GPR153, BORCS8, UQCRC1, PEX6, CTSD, PHLDA3, S100A13, RRP7A, FLII, UQCRFS1, EBI3, HEXB, AOC1, ZC3HC1, WDTC1, PRR5, SYS1, PCDHGC3, PRSS36, RACK1, PCBP2, H4C8, TEAD2, NID2, SIDT2, MRPL9, RAB1B, AGRP, DCTN2, BAMBI, CD74, IGFBP6, CLPTM1, PDK2, PIH1D1, TSPAN4, TRMT112, CHCHD2, BAD, TWF2, ACOT11, SLC2A9, PRKCSH, H2BC12, FAU, DOC2A, RPS27, GM2A, RPS19, JUP, UBXN6, CMBL, OSBP2, OGFR, LMNA, IFITM2, FAM171A2, DDAH2, RPL41, FGFBP1, FTH1, TMEM38A, UBE2V1, SELENOM, ACY3, YDJC, S100A6, CRIP1, CAPG, GOT2, MAPK8IP1, GASK1A, NDUFA13, FBXO6, TGFBI, MINDY1, CHMP1A, PACS1, FBLN1, SLC29A1, PRKD2, APRT, ARNT2, SLC33A2, RCN3, MIMS2, RTN4R, PIK3R2, RTL8C, SORT1, MARCHF3, POMGNT2, UPP1, DBN1, PCBP1, ANKRD9, SLC46A3, IMPDH2, MVP, DUSP28, LRRC75A, JMJD7, EEF1B2, DEF8, HDC, GNAT2, ARAP1, LRWD1, HADH, ACOT7, RPL39, TIPE1, SPG21, TOMM40L, CSRP2, RPL10A, VRK3, WDR6, LRRC17, PTRH1, CLTA, RIN3, MORN1, GADL1, FZD2, MSMP, GPLD1, BDH2, FOXO6, GALNT10, LARP6, HMGCS2, CFAP119, PNPLA2, CLN6, RGS8, ABHD14A, PLIN3, ARHGEF15, NTN5, SRPX2, GPR88, RTN2, HSPB8, GRN, SPON2, PHLDB1, FBXO31, SEMA5A, RTL8B, TAX1BP3, IL34, RPLP2, ITPKB, ISLR, RPLP1, DNAAF2, TLE5, ATP13A2, FARS2, SCAP, SULF2, GSTM5, GJC2, DTD1, CDC42EP5, PPP1CA, TMEM231, HDAC11, GNL1, ITGA11, RPS21, OSCP1, ENHO, ATF5, SORD, TSPO, GNG7, SCN10A, PAQR7, MORN2, FOSB, PARD6A, RPL37A, C12orf57, GFRA1, H1-2, IMP3, GSTM1, RPL3, PPP1R3C, GCAT, NTPCR, ETHE1, DDX28, GCHFR, EDF1, CDPF1, BCS1L, CORO1B, FBXL6, PTGES2, ACBD6, ZFPM1, EEF1A1, RPL27A, COL6A1, TSEN34, GPX7, RFTN2, RUSC1, NDUFB11, CRYL1, SH2D3C, MATN4, IFITM1, RAB40B, SOD1, SPATA6L, EHD2, UBAC2, PRDX4, ATP5MC2, OXA1L, SGCA, P2RX6, NTN3, ACADS, PCDHGA6, DACT1, PEMT, SNX29, EIF3G, RGMA, PLOD1, AKT1S1, ARPC4, PGPEP1, CAVIN3, RPS16, TMED3, PGAP2, SELENBP1, CLDN9, CHADL, ZBTB3, GPR84, TMEM229B, FBXO2, BCL2L11, RABAC1, IFITM10, PTGIS, VPS51, RPL13, DCHS1, CDC42EP2, INCA1, FBXL8, DPCD, EIF3L, ZBTB8A, DRC2, SLC25A20, INPP5D, CLIP3, TMEM205, TMEM141, TEX264, H3C15, MMP2, RPL18A, MPST, HORMAD2, RNH1, TBC1D9B, CUL7, ASAP3, TNIP1, IMMP2L, FTL, ALDH16A1, TMEM179, SPSB2, EFNB1, CRISPLD2, BORCS5, ACSBG1, ALDH4A1, USP3, DIPK1B, GNB5, TUSC1, ABHD8, CDC42EP1, MAFA, AGPAT4, IGDCC4, KXD1, RND2, RGL3, DTNB, NDUFV1, UNC45B, LRRC61, NHEJ1, PSMB10, MERTK, TMEM134, INO80B, NDUFA10, SUOX, COL18A1, PHETA1, LASP1, TRPM5, PSMB8, ZNHIT2, PCDHGA3, TPRN, EFCAB6, B3GALT4, DAP, REX1BD, MARCHF9, LRFN3, ABHD17A, LAMTOR4, SCAND1, POLL, TMEM147, RPS6KL1, LRRC24, SLC39A3, ITGBL1, TSPAN17, GIPC3, PRCD, APOD, CDC37, PPP2R5A, TCN2, S100A16, NRGN, MFAP5, PINK1, ITM2C, GAS1, TMEM203, NREP, HLX, GSTA2, DPEP1, TMEM115, PLTP, MAZ, CNDP2, DAP3, YIPF3, MVB12A, NOS1, SHF, RPS15, SERGEF, HDAC5, MEGF6, RPL15, RTL9, AZIN2, ATP8A2, LRRC28, TENT5C, SUSD2, ACKR2, ADAM11, MAP2K5, ABCD1, MINDY4, FXYD1, RILPL2, SYMPK, NUDT16L1, ARMC6, APBA3, DEDD2, IL17RC, NDUFA8, COX5A, NINJ1, PYGB, IFT46, FER1L5, UFC1, COG4, HID1, HMGCL, CRYZ, ST3GAL3, FHL2, TMEM119, NDUFB9, ECH1, MOSPD3, TRAPPC9, MAF1, RPL7A, FOXO4, ZNF219, RBMS2, FBXO36, ATP5F1D, PCDHGB6, PTDSS2, WBP1, RPL28, CAMKMT, CCDC194, ZNF394, HINT2, USH1G, NWD1, CCT4, ALDH5A1, TYSND1, RPS10, ATP6V0E2, RAB11FIP5, PDE2A, PLAC8, SLC48A1, CARD14, NME2, MEPCE, ASL, TBXA2R, FAM107A, FAM221B, DNAJC12, GPRIN2, TUFM, CRLF2, THAP11, FIS1, INKA1, THRA, ANO10, STEAP3, PLD3, MAP1LC3A, ROM1, YPEL1, SLC2A8, MON1A, RPS2, GARNL3, YIF1B, ELMO1, HSCB, UBA52, RPL27, NAPSA, DYRK1B, FNDC10, GAMT, ENDOG, APC2, TADA3, MED28, RTCB, VIM, PTOV1, COX7A2L, BCKDHA, DNPEP, FRAS1, EIF3H, HPS6, PKN1, AHCY, HSPB2, ACSF3, TSPAN11, DDT, TUBB2B, RHOG, PXMP2, CFAP300, BCAT2, BFSP1, PMEL, VIPAS39, NOP53, RPL14, PEX16, SERP2, NDN, SVBP, ITGB4, OXLD1, GPX4, NPDC1, DCXR, TMEM160, KCNN1, EEF2, TRAPPC12, EIF3D, COL6A2, NUDT14, PCDHGA10, GBGT1, LRRC14B, CAPN1, KDELR1, SLC7A7, PGAM2, STRA6, PALM, CALCOCO1, ELOF1, C8G, CPA1, RAB4A, NAA10, CDK5RAP3, MOCS3, TBC1D17, SPHK1, MEAK7, WDR83OS, CFB, DMTN, TRMT1, HYI, DHDDS, PCDHA9, FOLR1, MYL6B, TMEM53, MXD4, RPS9, UROD, TMEM106C, CTDSP2, BTBD2, PCCB, AGT, LOXL1, UNC45A, NDUFA7, RPLP0, NUDT22, TMEM242, RPS18, TTC38, MRPS24, GLUL, ASS1, MGMT, EIF1, GRAP, ZFAND3, ATXN10, LGALS1, FOXD1, MED16, DMAC2, OAZ2, MFGE8, DCAF4, EHMT2, LSM10, FAM110A, SPIRE2, EIF4B, FMC1, ADAMTS15, CD34, GP1BB, KARS1, CRYAB, TCP11L2, S100G, PAXX, CPE, EFHC1, POLD4, FCGRT, OPLAH, P4HTM, ZBTB45, CCNI, TKT, DMRTA2, HOXD9, CCL5, SQSTM1, OPN3, ALDH2, SBK1, GFER, ADAMTSL2, ZNF496, PEF1, ACVRL1, RPL18, RAPSN, ACTG2, ANXA6, SND1, EVA1B, VPS35L, TANGO6, CFAP410, CMKLR1, UPK3BL1, ACTG1, MFAP4, TMEM98, GABARAP, CSDC2, TRPV1, VDAC1, DBP, IRF2BP1, SORCS2, CENPB, PSMB4, TMEM121, MRPL28, PSEN2, SPATA20, NPHS1, ATP5F1E, RPL19, ROPN1L, IP6K3, ATP6V0D1, PDZK1IP1, ACAA2, EIF3K, HTRA3, CIB2, NXN, HYAL2, HSPA1A, CACNB2, NEURL2, ICAM5, RAB29, EEF1D, PLPP7, RPSA, BMF, HMOX1, WDR27, PLPP2, WDR89, RAB3D, FOXD2, OAZ1, SSC4D, GABARAPL1, TAGLN, TCF7L1, TGM2, CHCHD6, COTL1, TMCO4, TMC6, DNAJC4, PCDHGB4, TXNDC16, NT5DC2, BCL7C, ZXDA, SSR4, MAP1LC3B, FAM110B, RTL8A, MCRIP1, AK3, ATP1A3, EXOC7, RHPN1, WNT9A, MMP15, CCT2
